Paper: PMC6540971
Source: Rummagene, which extracts columns of genes from supplementary tables. Genes are given as human symbols even where the study used another organism, and not in the table's order.

Column: AJI-81-na-s002.docx-0-DEGs
Caption: exposed tissues, compared to part of the same tissues exposed to control medium (Tables **S1**)  Click here for additional data file
Genes (25): GBP5, IL23A, ICAM1, LRRC15, IL6, KPRP, CXCL8, CPXM1, G0S2, LCE3D, CXCL10, CXCL2, OPN1SW, IL1B, CCL20, TNFAIP6, TNFAIP2, TNFAIP3, SELE, CXCL3, FLG, CSF3, KLK4, CASTOR2, LCE3A

Column: AJI-81-na-s002.docx-1-DEGs
Caption: exposed tissues, compared to part of the same tissues exposed to control medium (Tables **S1**)  Click here for additional data file
Genes (5): SAA1, MUC1, IL36A, CXCL10, WARS1
